Paper: PMC3525259
Gene lists read by software from the paper's tables and supplementary files (Rummagene). Names were converted to human gene symbols, whatever the organism studied; row order is not kept.

Column: 1479-7364-2-2-138.nxml--Approved_gene_symbol
Caption: search of the Human Gene Nomenclature Committee (HGNC) database using 'ALDH' produced 20 'hits': **1**  Human ALDH genes listed in the Human Gene Nomenclature Committee database, plus three pseudogenesAASDHPPTADH5ALDH1A1ALDH1A2ALDH1A3ALDH1B1ALDH1L1ALDH1L2ALDH2ALDH3A1ALDH3A2ALDH3B1ALDH3B2ALDH4A1ALDH5A1ALDH6A1ALDH7A1ALDH7A1P1ALDH7A1P2ALDH7A1P3ALDH8A1ALDH9A1ALDH16A1ALDH18A1
Genes (21): AASDHPPT, ADH5, ALDH16A1, ALDH18A1, ALDH1A1, ALDH1A2, ALDH1A3, ALDH1B1, ALDH1L1, ALDH1L2, ALDH2, ALDH3A1, ALDH3A2, ALDH3B1, ALDH3B2, ALDH4A1, ALDH5A1, ALDH6A1, ALDH7A1, ALDH8A1, ALDH9A1
